Gene lists read by software from the paper's tables and supplementary files (Rummagene). Names were converted to human gene symbols, whatever the organism studied; row order is not kept.

Genes (1225): A4GALT, AADAC, ABCA1, ABCA5, ABCB6, ABCC4, ABCE1, ABHD2, ABHD8, ACACA, ACAT2, ACBD4, ACBD5, ACLY, ACOX2, ACSF2, ACSL3, ADAM32, ADAMTS10, ADAMTS7, ADCK1, ADCY4, ADK, ADORA2B, ADPRHL1, ADRA2C, AEN, AFF1, AGAP1, AGBL1, AGFG1, AGMAT, AGO2, AGTRAP, AGXT, AHCY, AIFM3, AK2, AKR1B1, AKR1B10, AKR1B15, AKR1C1, ALDH6A1, ALDOC, ALG3, ALOX5AP, ALS2, AMN, AMOTL1, ANAPC1, ANAPC7, ANKRD11, ANKRD12, ANKRD37, ANO8, ANTXR2, ANXA2R, ANXA8, AP1M1, AP1S3, APBA1, APBB2, APOBEC3F, APOL1, AQP3, ARG2, ARHGAP27, ARHGAP42, ARHGAP44, ARHGAP8, ARHGDIG, ARHGEF10, ARHGEF37, ARLN, ARMC5, ARPC1B, ARPP19, ARSD, ASB1, ASB18, ASCC1, ASGR1, ASPH, ATAD3A, ATAD3B, ATF3, ATIC, ATMIN, ATP1B1, ATP2B4, ATP8A1, ATR, ATRN, ATXN2, AUNIP, B3GNT4, B3GNT8, B4GALNT4, BARD1, BCAS1, BCCIP, BCO1, BEST3, BHLHE41, BLCAP, BLM, BLNK, BMF, BMP7, BNIP3, BNIP5, BOLA3, BOP1, BRD3, BRI3BP, BRIX1, BTC, BTG2, BTN3A1, BTN3A2, BTRC, BYSL, BZW1, C17orf67, C1QB, C1QBP, C1QL1, C1QTNF6, C20orf204, C2CD4B, C2CD4C, C3AR1, C5orf15, C5orf58, C6orf15, C8orf58, CA12, CA6, CACNA1A, CACNA1C, CAD, CADM1, CADPS, CALCA, CALY, CAPN5, CARD14, CARD16, CARMIL1, CASK, CASP8, CATSPERG, CBR1, CBX1, CCDC157, CCDC33, CCDC74A, CCDC74B, CCDC78, CCDC88B, CCDC88C, CCL27, CCL28, CCN2, CCN3, CCND1, CCNYL1, CD164L2, CD300A, CD320, CD4, CD86, CD8B, CDC25A, CDC42BPA, CDC45, CDCA7L, CDH22, CDIP1, CDK12, CDK3, CDK5RAP1, CDKL1, CDKN1A, CEMIP, CENPK, CENPM, CEP152, CERS3, CES1, CFAP251, CFAP418, CFAP70, CFAP97D1, CFP, CGREF1, CHAC2, CHAF1A, CHAT, CHCHD6, CHI3L1, CHIC2, CHLSN, CHRFAM7A, CHRNA5, CHRNA7, CHST13, CIMAP1B, CIMIP5, CKAP2L, CKM, CLCN2, CLIP4, CLN6, CMSS1, CMTM7, CNBP, CNFN, CNN3, CNOT6, CNOT9, COL11A2, COL26A1, COL6A2, COLGALT1, COPS8, COQ10B, CPLANE1, CPLX1, CPNE5, CPQ, CREB3L1, CRIPTO, CRLF1, CRYBG2, CSGALNACT2, CSNK1A1L, CSNK2A2, CSRNP1, CSTA, CT47A11, CTPS1, CTRB2, CTSF, CTSO, CTXN1, CXCL1, CXCL2, CXCL3, CYGB, CYLD, CYP2S1, CYP3A5, CYP4X1, CYP4Z1, CYP51A1, DAB1, DCAF13, DCHS1, DCN, DDIAS, DDIT3, DDIT4, DDO, DDX21, DDX24, DDX55, DEFB1, DEFB108B, DENND5B, DEPP1, DHCR7, DHODH, DHRS9, DHX33, DHX37, DIPK2A, DIS3L2, DKC1, DKK4, DLL3, DMD, DMRTA2, DNAAF5, DNAH10, DNAH11, DNAH17, DNAI4, DNAJA3, DNAJC1, DOK3, DONSON, DPCD, DPEP3, DPH2, DSG3, DST, DTL, DTYMK, DUOXA1, DUSP2, DUSP5, DUSP6, DUSP8, DUT, DYNLT4, E2F1, E2F5, E2F6, EARS2, ECE1, EDARADD, EDEM1, EEF1AKMT4, EEF2KMT, EFNA3, EGLN3, EIF2B3, EIF2B5, EIF4EBP1, EIF4G3, ELAPOR1, ELFN1, ELOVL6, EMP3, ENG, ENO1, ENOX1, ENTR1, EPHA2, EPHB3, EPHX2, EPHX3, EPSTI1, ERCC6L, ERCC8, ERICH5, ERLIN1, ERO1A, ETS2, ETV4, EVX1, EXO1, EXOC2, EXOC3L1, FAAH2, FAAP20, FABP5, FAH, FAM131C, FAM133B, FAM13A, FAM216A, FAM222B, FAM234A, FAM25A, FAM3D, FAM86B2, FANCA, FANCD2, FANK1, FARP2, FARSB, FASN, FAXDC2, FBRSL1, FBXO36, FCAMR, FEN1, FGD3, FGD4, FGD5, FGFBP1, FGFR3, FHL1, FHL2, FILIP1L, FKBP11, FNDC10, FOS, FOXD3, FOXK2, FOXL1, FOXO4, FPGS, FRAT1, FRMPD3, FSTL3, FTCDNL1, FTMT, FTSJ1, GABRG2, GADD45G, GAL, GART, GBP2, GBP4, GCNT3, GDF15, GDPGP1, GEM, GFM1, GGN, GGTLC1, GINS2, GINS4, GLB1L2, GLIPR1, GLS2, GNAO1, GNAZ, GNL3L, GNPDA1, GOLGA6A, GOLT1A, GP9, GPA33, GPAT2, GPAT3, GPATCH4, GPC3, GPD2, GPI, GPR25, GPR35, GPRC5A, GPT2, GRIN3A, GSDMB, GSR, GTF3A, GTF3C5, GTPBP4, GULP1, GZMH, H2AC11, H2AC19, H2AC21, H2AC8, H2BC26, H3C10, H4C11, H4C15, H4C6, HAAO, HAS3, HASPIN, HAUS6, HAUS7, HBD, HBEGF, HBZ, HEBP1, HELLS, HES5, HES6, HIF3A, HIGD2A, HILPDA, HK1, HK2, HKDC1, HLA-B, HLA-F, HM13, HMCN1, HMG20B, HMGA2, HMGCS1, HMHB1, HNF1A, HNF4A, HNRNPD, HNRNPDL, HOPX, HOXA10, HPGD, HROB, HSD17B2, HSD17B7, HSPD1, HSPE1, HTR1D, HYAL3, IAPP, IARS1, ICAM2, ID1, IDH1, IDI1, IDNK, IER5L, IFFO2, IFITM2, IGF2, IGFBP1, IL17D, IL1B, IL1RAP, IL20RB, IL33, IL7, ILKAP, ING4, INPP1, INSC, INSIG1, INSL3, INTU, IP6K1, IP6K2, IPO4, IPPK, IQCC, IQSEC2, IRAK1, IRF1, IRF8, IRS1, IRS2, IRX5, ITGB7, JAML, KAT2A, KCNC3, KCNH3, KCNH8, KCNJ14, KCNK17, KCNQ2, KCP, KCTD12, KCTD15, KCTD19, KIAA0319, KICS2, KIF1B, KIF4A, KIR3DL2, KIRREL1, KIRREL2, KISS1R, KLHDC4, KLHL11, KLHL29, KNTC1, KRT20, KRT7, KRT85, KRTAP2-4, KRTAP23-1, KRTAP3-3, L2HGDH, LAIR2, LAMC2, LAT2, LCE1C, LCN15, LCOR, LDHA, LDHC, LDLR, LEFTY1, LETM1, LFNG, LHX3, LIPG, LKAAEAR1, LMO2, LMO7, LMTK1, LNPK, LOC112694756, LOC391322, LOC728743, LONP1, LOXL3, LPAR6, LPCAT2, LRCH1, LRP12, LRP3, LRP8, LRRC20, LRRC31, LRRC36, LRRC37A2, LRRC3C, LRRD1, LRRFIP1, LSM4, LSMEM1, LSS, LTV1, LY6E, LYAR, LYNX1-SLURP2, MAB21L2, MAB21L4, MAD2L1, MAFB, MAFF, MAGEA6, MAK16, MALL, MAML3, MAMSTR, MAP2K3, MAP3K20, MAPK4, MAPK6, MAPRE1, MAT2A, MB, MBD5, MCM2, MCM3, MCM4, MCM5, MCM6, MCM7, MDN1, ME1, MED29, MEFV, MELTF, MESP1, METAP1D, METTL1, METTL21A, METTL27, METTL8, MEX3D, MFSD2A, MGAT3, MGST1, MIF, MINDY4, MIOX, MIPEP, MISO1, MISP3, MMP1, MMP17, MMP23B, MMRN2, MNMIP1, MNS1, MOCS1, MOCS3, MPP3, MPV17L, MRAP2, MROH5, MROH8, MRPS16, MRTO4, MS4A15, MSMO1, MTARC2, MTERF4, MTFP1, MTFR2, MTHFD1, MTHFD1L, MTMR10, MTURN, MUC6, MVB12B, MVD, MVK, MYBL2, MYH13, MYH2, MYH7B, MYLIP, MYMK, MYO10, MYO19, MYO3A, MYO7A, MYOM1, MYT1, MZT2A, NAA50, NAB1, NAPSA, NAT10, NBPF3, NCBP1, NCF1, NCR3LG1, NDEL1, NDN, NDST1, NDUFA10, NEDD9, NEK6, NELL1, NEMP2, NEURL1, NEURL1B, NEURL3, NEUROG3, NGEF, NHERF4, NID2, NIF3L1, NINL, NKAIN4, NKX1-2, NKX2-3, NLK, NME4, NOC3L, NOL10, NOL6, NOP14, NOP16, NOP2, NOP56, NOTCH1, NOX1, NOXO1, NPB, NPL, NPRL3, NPSR1, NPY4R, NR1D1, NR2C2AP, NR3C1, NRBF2, NREP, NRP2, NRROS, NT5DC2, NT5E, NTMT1, NUAK2, NUCLEOLIN, NUP155, NUP210, ODAM, ODC1, OPTN, OR10G4, OR10G8, OR10G9, OR10H2, OR2M7, OR51E1, OR8D4, ORC1, ORC6, OSCAR, OSGIN1, OSR2, OTUB2, OTUD1, OXR1, P2RY2, P4HA1, PAICS, PAK1IP1, PALD1, PANX2, PAQR4, PARP4, PBK, PCCB, PCDHB14, PCDHB8, PCDHGA2, PCSK9, PCYOX1L, PDCD4, PDCD6IP, PDE9A, PDK1, PDZK1, PDZK1IP1, PELI3, PER2, PFAS, PFDN6, PFKFB2, PFKL, PFKP, PGAM1, PGAP1, PGK1, PGM1, PGM2L1, PGPEP1, PHACTR3, PHB1, PHKG1, PHLDA2, PHYH, PHYKPL, PIANP, PIAS4, PIGL, PIGW, PIK3IP1, PIR, PKIG, PKM, PLA2G2A, PLA2G4C, PLAAT5, PLAUR, PLCB2, PLCXD1, PLD6, PLEC, PLEKHB2, PLEKHG5, PMM1, PMS1, PNKD, PNO1, PNP, PNPLA2, PNPLA5, PNPLA7, PNPT1, PODXL2, POFUT1, POFUT4, POLA1, POLA2, POLD2, POLE2, POLQ, POLR1B, POLR1G, POLR2D, POLR2H, POLR3GL, POLR3H, POP1, POT1, POU2F3, PPAT, PPIF, PPM1K, PPME1, PPP1R14A, PPP1R16B, PPP1R3G, PPP6R1, PPRC1, PPTC7, PRAC1, PRAC2, PRAME, PRB3, PRDM1, PRDM13, PRKDC, PRMT2IP, PRMT3, PRNP, PROCR, PROP1, PRPS1, PRRG4, PRRT1, PRSS36, PRUNE2, PSAT1, PSD4, PSMB10, PSMC3IP, PSMD14, PTAFR, PTCH1, PTH2, PTP4A3, PTPN11, PTPRD, PTPRR, PUM3, PUS7, PVR, PYCR1, PYCR3, QNG1, QSOX1, QSOX2, RAB11FIP5, RAB24, RANBP1, RASGRF2, RASGRP2, RASL10B, RBAK-RBAKDN, RBL1, RCL1, RECQL4, RELB, RETREG1, REXO1, RFC3, RFC4, RFC5, RGL1, RGS16, RGS2, RGS3, RHBDL1, RHEBL1, RHOJ, RIGI, RIMBP3, RIMS3, RIOX2, RMND5A, RNASE13, RNASE6, RNASEH1, RND3, RNF130, RNF157, RNF186, RNF222, RNFT2, ROCK2, ROPN1L, RORB, RPE, RPF2, RPH3AL, RPS2, RPS6, RRM2, RRP1, RRP12, RRP15, RRP9, RRS1, RSPH9, RUBCNL, RUVBL1, S100A1, S100A5, SACS, SAMD10, SAMD5, SAMD8, SANBR, SAP30L, SAPCD2, SCD, SCGB3A2, SCLY, SCML4, SCN3A, SELENOM, SELENOP, SEPSECS, SERPINA7, SERPINB8, SERPIND1, SFTPA2, SFXN5, SGPP2, SHCBP1, SHISA4, SHISA7, SIRAL2, SIRPB1, SLAMF7, SLBP, SLC12A8, SLC15A3, SLC16A3, SLC17A7, SLC17A9, SLC19A1, SLC1A5, SLC22A17, SLC22A31, SLC25A29, SLC25A32, SLC27A4, SLC2A1, SLC2A3, SLC2A6, SLC2A9, SLC31A1, SLC35E1, SLC38A1, SLC38A5, SLC39A2, SLC41A1, SLC43A2, SLC4A11, SLC4A2, SLC4A8, SLC5A1, SLC60A2, SLC6A20, SLC6A8, SLC7A6, SLC7A8, SMIM1, SMIM15, SMPX, SNAI1, SNCA, SNRNP70, SNRPA1, SNRPC, SNRPD3, SNX9, SORBS1, SORBS3, SOX13, SOX4, SPAG4, SPATA21, SPATA33, SPDEF, SPECC1, SPOUT1, SPRED1, SPRED2, SPRR1B, SPRY4, SPSB2, SPSB4, SPTLC3, SQLE, SRD5A2, SRM, SRXN1, SSH2, SSTR3, ST3GAL1, ST7L, STAB1, STARD4, STAT3, STC2, STK10, STK31, STMND1, STPG3, SULT1B1, SULT1C2, SULT2B1, SUPT20HL1, SUSD4, SV2A, SYNE1, SYNE3, SYNGR1, SYNGR4, SYNPO, TAAR2, TAAR5, TAPBP, TAPBPL, TAS1R3, TBC1D3L, TCEAL6, TCOF1, TDP2, TEDC2, TESC, TFDP1, TFRC, TG, TGIF1, THBS3, THUMPD3, TIMM23, TIMM23B, TIMM50, TINAG, TJP2, TLCD3A, TLCD3B, TLCD5, TLE4, TLR3, TLR5, TM4SF5, TMEM140, TMEM145, TMEM151B, TMEM154, TMEM171, TMEM201, TMEM52, TMEM64, TMEM82, TMEM92, TMEM95, TMT1A, TNFAIP3, TNFRSF10B, TNFRSF10D, TNFRSF11A, TNFRSF11B, TNMD, TNP2, TNS1, TNS4, TNXB, TOMM40, TONSL, TOR3A, TP53INP1, TPBGL, TPM3, TPP1, TPST2, TRA2B, TRABD2A, TRANK1, TRAP1, TRIB3, TRIM37, TRIP13, TRMT61A, TRNT1, TSEN2, TSNARE1, TSPAN10, TSPAN12, TSPAN9, TSPO2, TSTD1, TTC39C, TTLL12, TUBA4A, TUBG1, TUSC1, TWNK, TWSG1, TXNDC5, TXNRD1, TYMS, UBA7, UBD, UBE2L6, UBE3D, UBTD2, UCP3, UGT1A6, UHRF1, UMAD1, UNC5B, UNG, URB2, USP17L25, USP37, UTF1, UTP20, VAC14, VAMP2, VEGFA, VIM, VKORC1, VLDLR, VPS9D1, VWA1, VWA5A, WAS, WASF3, WASHC2C, WBP1, WDHD1, WDR12, WDR4, WDR74, WDR76, WDR77, WDR90, WDR93, WDTC1, WNT5B, WT1, XAF1, XPO5, XPOT, XRCC3, YAE1, YARS1, YJEFN3, YPEL1, YPEL3, YPEL4, YPEL5, YRDC, ZAR1L, ZBTB1, ZBTB7B, ZC2HC1A, ZC3H15, ZC3HAV1L, ZFYVE1, ZMAT2, ZMYND15, ZNF215, ZNF239, ZNF460, ZNF467, ZNF485, ZNF497, ZNF532, ZNF575, ZNF608, ZNF658, ZNF697, ZNF746, ZNF773, ZNF843, ZP3, ZWILCH, ZWINT
Column: 13073_2021_926_MOESM3_ESM.xlsx-BoC71-Unnamed_38

Genes (640): ABAT, ABCA1, ABCA3, ABCA5, ABCB8, ABCD4, ABCE1, ABTB1, ACAT1, ACKR3, ACTL8, ADAM8, ADAMTS13, ADAMTS17, ADCY4, ADGRG6, ADGRL1, ADH1C, ADISSP, ADTRP, AEN, AGO4, AGR3, AIG1, AKR1B1, AKR1C1, ALDH1B1, ALPK1, AMOT, ANKRD13B, ANKRD18B, ANLN, ANXA11, ANXA13, AP1S3, APH1B, APOLD1, AREG, ARHGAP4, ARRDC3, ASNS, ASS1, ATOSA, ATP8A1, ATXN3, AUNIP, BBS12, BBS9, BCAT1, BDH2, BHLHE41, BKGD, BMAL2, BMF, BOP1, BRD3OS, BRI3BP, BRINP3, BST2, BTC, BTG2, C12orf56, C19orf73, C1RL, C1S, C2CD4A, C2orf92, CA2, CACFD1, CACNA2D4, CADPS, CALB1, CALCOCO1, CAPN9, CARD14, CARS1, CATSPERZ, CAVIN3, CBLN1, CC2D2A, CCDC183, CCDC28A, CCDC82, CCL5, CCN3, CCNG2, CCNO, CCT5, CD200, CD38, CD82, CD9, CDC25A, CDC42EP1, CDC45, CDCA5, CDH23, CDHR1, CDKN1B, CDKN2A, CDR2L, CEACAM8, CEMIP, CENPP, CH25H, CHAC2, CHEK2, CHGA, CHRM1, CLCA1, CLCN5, CLDN2, CLIC3, CLPB, CMPK2, CMSS1, CNTFR, COTL1, COXFA4L3, CRABP1, CRAT, CREB3L2, CREBL2, CRIP1, CRYZ, CTNNAL1, CTPS1, CXCL1, CXCL10, CXCL11, CXCL12, CXorf38, CXorf65, CYP27A1, DACH1, DBF4, DCAF5, DCHS1, DDX10, DDX39A, DENND1C, DEPP1, DESI1, DHCR24, DHCR7, DLL1, DMBT1, DMRTC1, DNAI7, DNASE1, DNASE1L2, DNM3, DOK7, DSE, DTL, DUSP5, DUSP6, E2F1, E2F2, E2F7, ECI2, EEF1A2, EFCAB7, ELOVL6, ENDOV, ENPP1, EPHA2, EPOP, ERCC6L, EREG, ETFRF1, ETNK1, ETV7, F10, F3, FABP5, FAM110C, FAM241A, FAM47E, FAM81A, FAM86B2, FANCI, FEN1, FGF13, FJX1, FLCN, FMO4, FMO5, FNBP1, FOLR1, FOS, FOXN3, FRMD3, FUT4, FXN, FYB2, FZD4, GABRA2, GADD45G, GAL, GAREM2, GATAD2A, GATD1, GBP4, GCNT3, GDA, GDF10, GDPD5, GEM, GKAP1, GLUL, GOLPH3L, GPATCH4, GPI, GPR160, GPR161, GPRIN2, GPT2, GRB10, GREM1, GRIN2C, GRPEL1, GSTA4, H2AJ, HAS3, HASPIN, HAUS7, HBA2, HBP1, HCFC2, HDAC5, HELLS, HERC5, HERC6, HIP1R, HKDC1, HM13, HMGN5, HOMER1, HOXB13, HRH3, HSD17B12, HSD17B6, HSPA4, HTRA1, HYAL3, IFIT1, IFIT2, IFIT3, IFNL2, IGDCC4, IGFBP1, IGFBP3, IL11RA, IL1B, IL1RN, IL4I1, ING4, INMT, INPP1, INTS13, IQCE, IRX3, ISG15, ISG20, ISX, ITPKA, ITPR2, ITPRIP, JADE1, JAG2, JPT1, JPT2, KALRN, KATNAL1, KBTBD3, KCTD12, KDM1B, KHSRP, KIF25, KIF3C, KLF2, KLF7, KLHDC2, KLHL24, KLHL7, KLK11, KLK6, KLK8, KPNA5, KRAS, KRT15, KRT4, KRT86, KRTAP19-5, LAMA5, LCN12, LCN15, LDHB, LDLR, LDLRAD4, LEFTY1, LETM1, LFNG, LHPP, LMNB2, LOC728743, LONP1, LONRF3, LOXL3, LPCAT3, LRMDA, LRP8, LRRC19, LRRC2, LXN, LY6G6D, LYPD6, LYRM9, MAGED2, MALL, MAP2, MAP4K2, MATN2, MBNL2, MC1R, MCCC2, MCM10, MCM3, MCM8, ME1, ME2, MED23, METRN, METTL25, MFSD12, MFSD2A, MIMS2, MINDY1, MKI67, MLPH, MLXIPL, MOCOS, MPV17L2, MS4A15, MSMO1, MST1, MT1F, MTHFD1L, MTHFD2, MX1, MXD4, MXRA7, MYBL2, MYH7B, MYLK, MYO7A, N4BP2L1, NAA50, NACC1, NBDY, NEIL1, NEK11, NEK6, NF2, NFYA, NME7, NOL3, NOLC1, NOS3, NOX1, NOXA1, NPC2, NPL, NPSR1, NR0B2, NR5A2, NRARP, NRGN, NRN1L, NRXN2, NSUN7, NUDT3, OAS3, OASL, OBSCN, ODF2, OLFML2A, OR4D6, ORC6, P3H2, P3H3, PABIR3, PAH, PAPSS2, PAQR4, PARPBP, PATL1, PBX1, PBX3, PCDHB14, PCP4, PDLIM7, PDZK1, PGAM5, PGAP3, PGAP4, PGM2L1, PHACTR3, PHLDA1, PHLDA2, PHLDB1, PID1, PIGZ, PINK1, PINX1, PKDCC, PLA2G10, PLAG1, PLCG2, PLEKHG2, PLS3, PMAIP1, PMFBP1, PNPO, PNPT1, PNRC1, POGLUT3, POLD3, POLR1A, POLR1G, POLR2L, POLR3G, POU2AF2, PPM1N, PPP2R1B, PRICKLE1, PRKAB2, PRKDC, PROC, PRR15L, PRR22, PRSS12, PSAT1, PSMD5, PTAR1, PTPRS, PTPRU, PYCR1, RAB36, RAB37, RAD18, RAD54B, RAD54L, RAG1, RANBP1, RASSF4, RASSF8, RBL1, RBP2, RCAN3, RCL1, RECQL4, REG1A, REG3A, REPS2, RFWD3, RGCC, RHBDL2, RHOB, RHOBTB1, RNF126, RNF186, RORC, RPL27A, RPRML, RRM2, RRP9, RSAD2, RSPH1, RUNX2, RWDD2A, S100A11, S100A9, S1PR2, SAMD1, SAMHD1, SCLY, SELENOI, SELENOP, SEMA3C, SENP7, SESN1, SETD7, SGO1, SGPP2, SH2B3, SH3BGRL, SHB, SHISA9, SLA, SLC12A6, SLC16A6, SLC1A1, SLC25A29, SLC2A4, SLC31A2, SLC35D3, SLC35G1, SLC38A10, SLC39A5, SLC43A1, SLC43A2, SLC45A3, SLC5A9, SLC66A3, SLC68A1, SLC7A11, SLC9D1, SMC1A, SMIM3, SMOC1, SMOC2, SNAP47, SNRPD1, SNRPF, SORBS1, SORBS2, SPATA7, SPIRE1, SPOCD1, SPRED1, SPSB3, SPTLC3, SRM, SRXN1, SSPN, ST6GAL2, STAU2, STIL, STK31, STK32C, STMND1, STRAP, STX19, SULT1C2, SWT1, SYT7, TAC3, TACC3, TAP2, TBX19, TCEAL8, TCOF1, TEDC2, TESC, TET2, TGFBR3, THBS3, TICRR, TLR2, TLR3, TMEM139, TMEM158, TMEM236, TMEM52, TMEM61, TNFRSF14, TNFRSF21, TNFRSF25, TNMD, TNNC2, TNS4, TOGARAM1, TOMM40, TONSL, TOP1, TP53I3, TP53INP1, TPD52L1, TPM4, TRAK2, TRIB3, TRIL, TRIM10, TRIM22, TRIM7, TRIP13, TRMT6, TSC22D3, TSPAN2, TSPAN8, TTC39B, TTLL12, TUBA4A, TUBAL3, TUBB6, TXNRD1, TYRP1, UACA, UHRF1, ULBP2, USP18, UTRN, VAV3, VGF, VPS37D, VWCE, WBP11, WDR4, WDR62, WFS1, WTIP, XCL1, YARS1, YPEL1, ZC3HAV1, ZFYVE1, ZMYND11, ZNF10, ZNF185, ZNF215, ZNF223, ZNF227, ZNF235, ZNF284, ZNF329, ZNF345, ZNF385C, ZNF423, ZNF449, ZNF559, ZNF571, ZNF594, ZNF598, ZNF615, ZNF628, ZNF695, ZSCAN31, ZSWIM7
Column: 13073_2021_926_MOESM3_ESM.xlsx-BoC106-Unnamed_20

Genes (1251): ABCA1, ABCC1, ABHD14A, ABHD17B, ABITRAM, ABTB1, ACAD10, ACAT1, ACE2, ACHE, ACIN1, ACOX2, ACR, ACSL6, ACY1, ADA, ADA2, ADAM11, ADAM32, ADAM8, ADAMTS10, ADAMTS13, ADAMTS8, ADAMTSL1, ADAMTSL2, ADAT2, ADCK5, ADGRA2, ADIRF, ADPRH, ADRA2A, ADRA2C, ADSS1, AFAP1, AGAP5, AGBL1, AGBL3, AGBL5, AGO4, AGR2, AGTPBP1, AGXT, AHDC1, AHNAK, AHNAK2, AIF1L, AK8, AKAP7, AKTIP, ALDH1A3, ALDH1L1, ALG1, ALG2, ALOX5, ALOX5AP, ALPG, ANK3, ANKRD22, ANKRD29, ANKS6, ANP32E, ANXA1, ANXA13, ANXA2R, ANXA8L1, AP2A1, APH1B, APOC2, APOE, APOH, APOL1, APP, APTX, AQP1, AQP7, AREG, ARG2, ARHGAP4, ARHGAP44, ARHGEF37, ARID1A, ARID5B, ARL5B, ARMCX1, ARMCX3, ARMCX4, ASB6, ASIC2, ASIC4, ASS1, ATG4A, ATG4C, ATN1, ATP1A3, ATP1A4, ATP2B4, ATP6AP2, ATP6V1G1, ATRN, ATXN3, AUH, B3GNT3, B4GALNT4, BACC1, BACH2, BAG1, BANF1, BASP1, BBOF1, BBS12, BCAS4, BCAT2, BCL11A, BCL11B, BCL2, BCL2L11, BDH2, BET1L, BEX2, BKGD, BMAL1, BMP7, BMS1, BNC2, BNIP3L, BOK, BORCS8, BRD3, BRD3OS, BRD8, BSPRY, BTBD9, BTNL9, C12orf60, C16orf89, C19orf33, C1GALT1, C1QB, C1QL1, C1QTNF1, C1QTNF12, C20orf141, C20orf204, C21orf58, C2orf72, C2orf81, C3orf18, C6orf163, C6orf89, C9orf40, C9orf85, CA5B, CA9, CAB39L, CACFD1, CACNA1A, CACNA1C, CACNG7, CALB2, CALCOCO1, CAMK2N2, CAMLG, CAMSAP1, CAPN10, CAPZB, CARD14, CARD19, CASK, CBFA2T3, CBLN1, CBLN3, CBX1, CBX5, CBX6, CBX7, CC2D2A, CCDC107, CCDC124, CCDC157, CCDC170, CCDC180, CCDC183, CCDC28A, CCDC40, CCDC78, CCDC80, CCDC9, CCIN, CCL20, CCL5, CCN3, CCND1, CCND2, CCNG2, CCNO, CCT5, CCT6B, CD320, CD38, CD4, CD40, CD74, CD83, CDC42BPG, CDH16, CDH23, CDHR1, CDIP1, CDK5RAP2, CDKL3, CEACAM7, CEACAM8, CEL, CEP112, CEP15, CEP162, CERS3, CES1, CES4A, CFAP251, CFAP276, CFAP92, CFD, CFI, CFL1, CFP, CGNL1, CHD3, CHGA, CHM, CHN2, CHP2, CHPF, CHST15, CHST5, CIMAP1B, CISH, CITED2, CLBA1, CLCA1, CLCN5, CLDN15, CLDN2, CLEC11A, CLEC4A, CLIC4, CLK4, CLN3, CMA1, CMTM7, CNIH2, CNKSR1, CNN3, CNOT12, CNR1, COCH, COL11A2, COL16A1, COL17A1, COMMD6, COPG1, COQ4, CORO1A, CPA3, CPAMD8, CPE, CPLX1, CPNE5, CPNE7, CPQ, CPS1, CPXM2, CRAT, CREBRF, CRIP1, CRIP3, CRIPTO, CSAG1, CSAG3, CST5, CSTA, CTBP1, CTF1, CTRB2, CTSA, CTSC, CTSL, CUL9, CXCL1, CXCL10, CXCL11, CXCL3, CXCR3, CXorf38, CXorf65, CYBC1, CYP1B1, CYP3A5, CYP3A7, CYSRT1, CYTH1, CYTH2, DAB1, DAB2IP, DAPL1, DAPP1, DBNDD1, DCDC2, DCHS1, DCLK1, DCN, DCUN1D4, DCXR, DDR2, DECR2, DEFA5, DEFA6, DEFB108B, DENND1A, DENND4C, DESI1, DHCR7, DHDH, DIDO1, DLG4, DMXL1, DNAI7, DNAJB11, DNAJC25, DNAJC27, DNLZ, DOK7, DONSON, DPH7, DPP7, DRC1, DRD2, DTD1, DUOXA1, DUSP22, DUSP8, DUT, DYNC2I2, DYNLL2, EBF1, ECHDC1, ECM1, ECPAS, EDN3, EEF1A1, EEF1AKMT4, EEIG2, EFCAB7, EFHD2, EGFR, EGLN3, EHD4, EHMT1, EIF4EBP1, EIF5A, ELFN1, ELL2, ELMO2, ELOVL6, EMP3, EMX2, ENC1, ENO2, ENPP3, EPHA10, EREG, ERP27, ESPN, ESPNL, ETNK2, ETV2, ETV4, EVA1C, EVI5L, EXD3, EXO5, EXOSC2, FABP6, FAIM2, FAM120B, FAM120C, FAM131C, FAM13B, FAM221A, FAM222B, FAM43A, FAM53B, FANK1, FAP, FBLN7, FBXO2, FBXW12, FCER1G, FERMT3, FGF9, FHOD3, FIGNL2, FJX1, FKBP14, FKBP1A, FKBP1B, FKBP5, FKBP7, FLVCR1, FMOD, FNBP1, FOS, FOXA1, FPR1, FRAT1, FRAT2, FREM1, FRMD5, FRZB, FSD1L, FUZ, FYB2, FZD7, FZR1, G6PD, GAB2, GADD45G, GALNT16, GALNT18, GALNT2, GALNT5, GARNL3, GAS6, GATA3, GATA5, GBA2, GCNT3, GDF11, GDPD2, GGTLC1, GGTLC3, GIN1, GIPC2, GJB2, GJB3, GKAP1, GLB1, GLMN, GLOD5, GLYATL1, GMPR, GNE, GNL1, GOLGA7B, GOLGA8J, GPATCH2, GPATCH4, GPD1, GPD1L, GPM6B, GPNMB, GPR161, GPR18, GPRC5C, GPSM3, GPX3, GREM1, GRK2, GRM8, GSTA4, GSTM1, GSTM3, GTF3C4, GTPBP2, GTPBP6, GUCA2A, GYPA, H2AC19, H2AC6, H2BC21, H2BC26, HAUS3, HAUS5, HAUS6, HBA2, HBG1, HBP1, HBQ1, HCLS1, HDAC5, HDHD3, HERC5, HERC6, HES6, HGD, HHAT, HIF3A, HINFP, HINT3, HLA-DMA, HLA-DPB1, HLA-DQB1, HLA-DRB1, HMX2, HNF4G, HNMT, HOGA1, HOXA2, HOXA3, HOXA4, HOXA5, HOXA6, HOXA7, HOXA9, HOXC10, HOXC11, HOXC4, HOXC9, HP, HRH3, HSBP1L1, HSD17B11, HSD17B2, HSP90AA1, HSP90B1, HSPA1B, HSPA4L, HSPB1, HSPB3, HSPG2, HYAL1, ICAM2, ID1, IFIT1, IFIT2, IFNL2, IGF2BP1, IGFBP3, IL1B, IL2RG, IL4I1, INPP5E, INSL3, INTU, IP6K1, IPPK, IQCJ-SCHIP1, IQCK, IRS2, IRX2, IRX3, ISCA1, IST1, ISY1, ITLN1, ITM2C, ITPR1, JADE2, JAG2, JAK2, JMY, JPH4, KATNA1, KATNAL1, KATNAL2, KBTBD3, KCNC3, KCNG1, KCNH6, KCNJ2, KCNK5, KCNMB4, KCNN4, KCNS3, KCTD12, KDELR3, KIAA0040, KIAA0319, KIDINS220, KIF12, KIF19, KIF24, KLF10, KLF2, KLF9, KLHDC9, KLHL13, KLHL9, KLK11, KLK12, KRT4, KRT81, KRTAP19-5, KRTAP23-1, L3MBTL1, LAMA1, LAMC2, LBH, LBHD1, LCE1C, LCK, LCN12, LCN15, LEF1, LENG9, LEO1, LGI4, LHFPL3, LHFPL5, LHX3, LIPG, LIPH, LMO2, LMO4, LMOD2, LPAR6, LRATD1, LRCH3, LRFN3, LRMDA, LRP8, LRRC27, LTF, LY6D, LY6E, LYPD8, LYRM9, LZTS3, MAB21L2, MAG, MAGEA12, MAGEA2B, MAGEC2, MAN1A1, MAN1B1, MANEA, MANSC1, MAP1S, MAP2, MAP2K3, MAP3K6, MAP3K8, MAP4, MAP4K2, MAPK4, MAPK8, MAPRE2, MAST4, MAT1A, MBNL3, MBOAT1, MCM8, MECP2, MED18, MED23, MEGF6, MEMO1, MESP1, MEX3D, MFNG, MFSD8, MIA, MICA, MIEF1, MIER1, MIER3, MIGA2, MIMS2, MISP3, MLF1, MLPH, MLXIPL, MME, MMP11, MMP7, MOK, MPDZ, MRPL45, MRPL50, MRPS2, MRRF, MSI2, MSR1, MT-ND6, MUC4, MVD, MYEOV, MYL9, MYLIP, MYLK, MYMK, MYO7A, NALF2, NAV1, NAV2, NBEA, NCBP2, NCF1, NCF4, NCMAP, NDRG1, NDUFAF6, NEDD9, NEK11, NELL1, NEO1, NES, NEURL1, NEURL2, NEUROG3, NFAM1, NFE2, NFIL3, NFKB2, NFKBIB, NHERF4, NIN, NIPAL4, NKAIN4, NKX1-2, NKX2-3, NMB, NMRK1, NMU, NOD2, NOP53, NOS3, NPB, NPC1L1, NPEPPS, NPL, NPM2, NR3C1, NR4A2, NR6A1, NRBP2, NRN1L, NRROS, NSF, NSMF, NT5DC4, NUDT13, NUP42, OASL, OBSCN, OGA, OLA1, OLFM4, OR11A1, ORAI1, ORM1, OSBP2, OSCAR, OSCP1, OTOP1, OXR1, OXT, P2RY4, PADI1, PADI2, PAFAH1B1, PAG1, PAGR1, PAH, PANX2, PAOX, PARP8, PC, PCDH1, PCNA, PCP4, PCSK9, PDE4A, PDE4D, PDE4DIP, PDE9A, PDGFA, PDGFRA, PDIK1L, PDLIM7, PDP2, PECR, PEX11A, PEX11G, PFN1, PHACTR3, PHLDA1, PHLDA2, PHOSPHO1, PHTF1, PIANP, PID1, PIERCE2, PIGO, PINK1, PIP5K1B, PLA2G7, PLA2R1, PLAA, PLB1, PLCB1, PLCD3, PLCL2, PLD4, PLEC, PLEKHA4, PLEKHS1, PLGLB1, PLLP, PLTP, PLXDC2, PMF1-BGLAP, PML, PNLIPRP1, PNMA1, PNPLA5, PNPO, POGLUT3, POLI, POLL, POLR2H, POLR2L, POLR3K, POMT1, POU5F1, PPARGC1A, PPCS, PPIC, PPM1H, PPP1R26, PPP1R36, PPP1R9B, PRAMEF12, PRICKLE2, PRMT2IP, PRODH, PROM2, PROS1, PRPS1L1, PRR13, PRRT1, PRSS3, PRUNE2, PSD3, PSIP1, PSMB2, PSMD1, PSME1, PSME2, PSTPIP1, PTAR1, PTCH1, PTMA, PTN, PTP4A3, PTPDC1, PTPRU, PTRH1, PYGO1, RAB11FIP3, RAB23, RAB36, RAB40AL, RAB40B, RABEP1, RABGAP1, RAC2, RALGDS, RALGPS1, RANGRF, RAPGEF3, RASGRP2, RASL10B, RBAK-RBAKDN, RBM33, RBP2, RBPMS, RCAN1, RDH11, REG1A, REG3A, RELL2, RELT, REPS2, REXO1, RFLNA, RFX5, RGCC, RGL1, RGMA, RGS12, RGS2, RHBDL2, RHOBTB2, RHOJ, RHOQ, RIBC1, RIC1, RIMS3, RINL, RLIG1, RMDN1, RNASE6, RNF212, RNF217, RNF39, RPL35, RPP25L, RPS23, RPS29, RPS9, RRAD, RSPH9, RSRC1, RTL5, RTN2, RTN3, RTN4RL1, RUFY4, RUMY2, RWDD2A, RXRA, S100A1, S100A11, S100A14, S100A2, S100A4, S100A9, S1PR4, SAAL1, SAMD9L, SAR1A, SATB1, SAXO5, SAYSD1, SBK1, SCLY, SCML4, SCN7A, SCPEP1, SDSL, SEC14L4, SEC16A, SEC31B, SECISBP2, SELENOM, SEMA4D, SEMA6A, SERPINA1, SERPINB6, SETD7, SFTPA2, SFXN5, SGK1, SGPL1, SGPP1, SH2B3, SH3BGRL3, SH3BP5, SH3KBP1, SH3RF2, SIAE, SIMC1, SKAP1, SLA, SLC15A1, SLC15A3, SLC16A2, SLC17A4, SLC1A1, SLC24A3, SLC25A22, SLC25A23, SLC29A3, SLC2A11, SLC2A14, SLC2A3, SLC31A2, SLC35A2, SLC35B3, SLC35D2, SLC37A1, SLC39A10, SLC44A1, SLC50A1, SLC52A3, SLC5A9, SLC66A2, SLC67A1, SLC6A2, SLC71A2, SLC9A8, SLCO1B3, SLF2, SMAD4, SMAD9, SMC1A, SMIM15, SNAP47, SNTB1, SNX10, SNX12, SNX21, SNX32, SOCS1, SOCS2, SOCS3, SORBS3, SOX13, SP7, SPACA9, SPATA21, SPATA24, SPATA7, SPEF2, SPEG, SPG7, SPIN1, SPINK14, SPINK4, SPINK5, SPSB3, SRGAP2, SRPRA, SRSF6, SRXN1, SSBP3, SSX2IP, ST3GAL4, ST6GALNAC6, STAC2, STBD1, STK3, STK38, STK38L, STMN2, STMND1, STPG3, STRA6, STT3B, STX19, STXBP1, STXBP6, SULF1, SURF6, SVBP, SWT1, SYN3, SYNE1, SYNPO, SYT13, TACSTD2, TAF10, TAS1R3, TBC1D2, TBC1D9, TBCD, TBX10, TBX15, TBX3, TBXAS1, TCAF1, TCEA1, TCEAL5, TCEAL6, TCEAL8, TCF4, TCF7L1, TCF7L2, TCFL5, TCP11L2, TDP2, TDRD6, TEAD2, TESK2, TESMIN, TEX10, TFCP2L1, TGFB1, TGFBR1, THY1, TIAM1, TIFAB, TIMM23B, TIMP1, TLE1, TMEM139, TMEM145, TMEM158, TMEM171, TMEM18, TMEM198, TMEM200C, TMEM203, TMEM234, TMEM238L, TMEM254, TMEM37, TMEM52, TMEM74B, TMEM8B, TMEM91, TMEM94, TMIGD2, TMSB4X, TNFSF13, TNNI3, TNP2, TNS4, TNXB, TOP6BL, TOPORS, TOR1A, TOR1B, TP53INP1, TPPP, TPRN, TRA2B, TRAF2, TRAF4, TRAPPC1, TRERF1, TRIM15, TRIM32, TRIM45, TRMO, TRMT10A, TRMT13, TRMT2B, TRMT6, TRPS1, TSC1, TSPAN1, TSPAN12, TSPAN18, TSPAN2, TSPAN4, TSPAN8, TTC7B, TTF1, TUBA3C, TUBB2A, TXNDC15, UAP1L1, UBAC1, UBAP1, UBAP2L, UBE2D4, UBE3D, UBQLN1, UCK1, UCKL1, UCP2, UFL1, UGT1A6, UGT1A8, UGT2A3, UHRF2, ULK1, ULK2, UPK3A, UPP1, UQCRB, USP17L25, USP20, USP53, UTRN, VANGL2, VCPIP1, VGF, VIM, VNN1, VPREB3, VPS37D, VWA5A, WARS2, WASF3, WDFY3, WDR19, WDR27, WDR4, WDTC1, WFDC3, WNK4, WNT3A, XKRX, XPA, XRCC3, YIF1B, YPEL1, YWHAH, ZBED8, ZBTB16, ZBTB20, ZBTB43, ZBTB5, ZC3HAV1L, ZCCHC2, ZCCHC7, ZDHHC11, ZDHHC11B, ZDHHC21, ZDHHC5, ZEB2, ZFHX2, ZFP41, ZFP62, ZFP90, ZHX3, ZNF157, ZNF169, ZNF251, ZNF282, ZNF320, ZNF322, ZNF326, ZNF33A, ZNF33B, ZNF345, ZNF346, ZNF354B, ZNF385A, ZNF423, ZNF426, ZNF432, ZNF438, ZNF487, ZNF512B, ZNF525, ZNF529, ZNF544, ZNF572, ZNF577, ZNF584, ZNF585B, ZNF613, ZNF615, ZNF623, ZNF658, ZNF707, ZNF775, ZNF790, ZNF814, ZNF84, ZNF843, ZNRD2, ZNRF1, ZNRF3, ZRANB1, ZSCAN26, ZSCAN31
Column: 13073_2021_926_MOESM3_ESM.xlsx-BoC106-Unnamed_41

Paper: PMC8283888 (part 4 of 14)
